Paper: PMC4023931
Gene lists read by software from the paper's tables and supplementary files (Rummagene). Names were converted to human gene symbols, whatever the organism studied; row order is not kept.

Column: pone.0095843.s003.xlsx-Sheet1-Identifier; pone.0095843.s004.xlsx-Table_S2A-Sample; pone.0095843.s004.xlsx-Table_S2B-First_set; pone.0095843.s005.xlsx-Sheet1-Gene
Caption: from 17 distinct genes (RUNX2 comprised P1 and P2 transcripts) and three control genes (**Table S1**)  Codeset for expression analysis. (XLSX)  Click here for additional data file
Genes (19): FOS CDKN1A HMBS MT-CO1 CDK4 CDKN1C CDC5L SPARC MT-ATP6 WWOX SPP1 BCL2L1 RB1 MDM2 TP53 MYC CDKN2A PTEN RECQL4

Column: pone.0095843.s003.xlsx-Sheet1-Gene
Caption: from 17 distinct genes (RUNX2 comprised P1 and P2 transcripts) and three control genes (**Table S1**)  Codeset for expression analysis. (XLSX)  Click here for additional data file
Genes (20): MT-CO1 FOS SPARC CDK4 SPP1 CDKN1C MYC TP53 PTEN CDKN1A RUNX2 MDM2 CDC5L HMBS BCL2L1 CDKN2A RB1 MT-ATP6 WWOX RECQL4
